Paper: PMC10899210 (part 25 of 25)
Source: Rummagene, which extracts columns of genes from supplementary tables. Genes are given as human symbols even where the study used another organism, and not in the table's order.

Column: 41537_2024_439_MOESM2_ESM.xlsx-Supplementary_Data_File_S8-Unnamed_2536
Genes (18): BGN, CBS, CLCN1, EBF1, EPHA7, FOXM1, GINS2, IKBKB, LRRD1, MMP8, NBEA, OPLAH, PAK5, PPP4R3B, RTL5, SPOCK3, WASF2, ZACN

Column: 41537_2024_439_MOESM2_ESM.xlsx-Supplementary_Data_File_S8-Unnamed_2540
Genes (17): ADGRF5, BAG4, CDH13, CHD9, CIBAR1, CLDN11, DRC5, E2F1, FGFR3, MEX3B, RBM24, S100A16, SLC4A3, SNX15, TMEM248, TMEM258, TUSC3

Column: 41537_2024_439_MOESM2_ESM.xlsx-Supplementary_Data_File_S8-Unnamed_2543
Genes (19): ACAT2, ATP5F1E, ATP6V1C2, CACNB1, CNOT9, DDX24, FRMD5, KHK, MINAR1, MTREX, MYORG, NABP2, NRDC, OSER1, PSMB10, SLC4A3, TMEM132D, TNFRSF1B, TSPAN18

Column: 41537_2024_439_MOESM2_ESM.xlsx-Supplementary_Data_File_S8-Unnamed_2549
Genes (18): ADGRL1, ADGRL3, ATP5MJ, COL1A1, FOXH1, GPT, KLHL13, MAP7D1, MEX3B, MRPL45, NUDT10, PRXL2B, S100A16, SH2B1, SPATA2L, TMEM258, YAP1, ZIC2

Column: 41537_2024_439_MOESM2_ESM.xlsx-Supplementary_Data_File_S8-Unnamed_2550
Genes (17): ADGRB2, CCDC87, CILK1, CMC2, CRACD, CSHL1, EMC2, EMC7, GPR153, HMCES, IPPK, MAL2, NEURL1, SLC4A3, SLC71A1, U2AF1, ZNF184

Column: 41537_2024_439_MOESM2_ESM.xlsx-Supplementary_Data_File_S8-Unnamed_2554
Genes (18): ATP5MC2, BABAM2, BCL11A, BLOC1S6, CEP19, CLOCK, EFS, ELP6, OSER1, PRELID3B, PRICKLE4, RP9, SGCB, TCEAL9, TESPA1, TUSC3, UBALD2, ZPR1

Column: 41537_2024_439_MOESM2_ESM.xlsx-Supplementary_Data_File_S8-Unnamed_2555
Genes (19): CCAR2, CFAP73, CSRP2, CYP2J2, EPAS1, FOXH1, HACD2, LSM11, MRNIP, NSMF, OSBP2, ROBO1, RTL5, SERPINF1, SF3A3, STX19, TTLL1, ZBTB47, ZBTB5

Column: 41537_2024_439_MOESM2_ESM.xlsx-Supplementary_Data_File_S8-Unnamed_2562
Genes (16): ATP5MF-PTCD1, ATP5MG, ATP5MK, BLOC1S6, CA2, DDAH1, GJA1, HRG, IGSF3, MALSU1, MAST2, MOCS1, RTF2, SLC35F3, SLC4A3, SVBP

Column: 41537_2024_439_MOESM2_ESM.xlsx-Supplementary_Data_File_S8-Unnamed_2563
Genes (17): ALDH1A1, APLN, CACNB1, DNTTIP2, FBLN1, GGA1, LRRC45, LY6G5C, MAP1LC3B2, NBEA, PAK5, PRMT8, RNF103-CHMP3, SACK1D, TK1, TMEM258, TOX

Column: 41537_2024_439_MOESM2_ESM.xlsx-Supplementary_Data_File_S8-Unnamed_2569
Genes (17): ARL4C, ARL4D, ATP6V1B1, CMSS1, FKBP1C, FN1, FZD3, HES1, OLA1, PLXNA1, POU2F1, PPM1J, SLIT2, SMKR1, SPC24, URI1, VPS37D

Column: 41537_2024_439_MOESM2_ESM.xlsx-Supplementary_Data_File_S8-Unnamed_2580
Genes (19): ACAT2, ADRA2A, AGTPBP1, CORO1A, DAW1, DDAH1, FAM241B, GRAMD2B, IGF2BP1, LRIG1, MTCL2, MTFMT, NSD2, PRXL2A, PSMC2, SMPD3, SYBU, TIPE1, TOMM70

Column: 41537_2024_439_MOESM2_ESM.xlsx-Supplementary_Data_File_S8-Unnamed_2583
Genes (20): ADAM33, BRD3OS, CCDC152, CRMP1, EMC6, FAM241B, FBXL7, FN1, GALNT17, GPR39, NUDT10, PMS2, POMGNT2, POU5F1, PRKAR2B, REC8, SMDT1, SUSD6, TIPE3, YAP1

Column: 41537_2024_439_MOESM2_ESM.xlsx-Supplementary_Data_File_S8-Unnamed_2584
Genes (19): ARHGEF25, ATP5MC2, CAP2, CRP, GSE1, HNRNPLL, HSPA2, LIFR, MRPL45, MT1F, MTCL3, PNMA8B, RCAN2, SMIM29, WDR45B, ZEB1, ZFP1, ZNF711, ZWINT

Column: 41537_2024_439_MOESM2_ESM.xlsx-Supplementary_Data_File_S8-Unnamed_2591
Genes (19): ACTR5, ADGRL1, ALYREF, ASGR1, CAPS, GPR39, MEST, NBEA, NCOA7, NID1, NYAP1, PARM1, PRAG1, RAB39B, RNF103-CHMP3, ROBO1, TOMM70, TUSC3, ZNF90

Column: 41537_2024_439_MOESM2_ESM.xlsx-Supplementary_Data_File_S8-Unnamed_2595
Genes (16): ACAT2, ADGRB1, CIMIP2A, COPS9, FAT1, HCN3, LRRN3, MTCL3, NOX4, PAK4, SLC71A1, TMEM256, TMEM259, TSPAN18, ZSWIM5, ZSWIM6

Column: 41537_2024_439_MOESM2_ESM.xlsx-Supplementary_Data_File_S8-Unnamed_2598
Genes (16): ALYREF, CCT3, CRACD, DOK4, EDC3, GLCCI1, GRB7, HNRNPA1L2, LDHD, MAP1LC3B2, PCSK9, R3HDM4, RNF103-CHMP3, SNORC, SYNPO, TACC3

Column: 41537_2024_439_MOESM2_ESM.xlsx-Supplementary_Data_File_S8-Unnamed_2604
Genes (17): ACACA, ACAT2, ATP5MF, CAMSAP2, CFH, DNPH1, DOK4, ELAVL4, EPHB2, GATB, GRK2, GTPBP4, LNPK, RNF103-CHMP3, SYBU, VILL, ZC2HC1A

Column: 41537_2024_439_MOESM2_ESM.xlsx-Supplementary_Data_File_S8-Unnamed_2606
Genes (16): ACLY, ADGRB1, ARHGEF26, CAMSAP2, CIMIP2A, CORO7, EYA1, FZD7, HPF1, LIMA1, SLC5A2, SOX9, SPDYA, TIMP3, TUSC3, VWA3A

Column: 41537_2024_439_MOESM2_ESM.xlsx-Supplementary_Data_File_S8-Unnamed_2626
Genes (19): ATP5MC3, BRAP, BUB1B, CHD9, CORO1A, CSRP2, DOK4, EDNRB, ETV5, GMPS, GRM5, NEMP1, PTPRF, RIPOR1, RTP5, TGFB2, TUBB6, WDR45B, ZNF90

Column: 41537_2024_439_MOESM2_ESM.xlsx-Supplementary_Data_File_S8-Unnamed_2627
Genes (19): ADGRV1, BGLAP, C2orf72, COL1A1, DCHS1, FAM241B, FZD8, KXD1, MRPS22, NID1, PCDHAC1, PIANP, PSIP1, RACK1, RBP1, SEMA3C, SVBP, TMEM230, ZNF471

Column: 41537_2024_439_MOESM2_ESM.xlsx-Supplementary_Data_File_S8-Unnamed_2629
Genes (17): ATP5MC2, CIMIP2A, COL6A1, DDAH1, FBXO10, GALNT17, GRK2, GSTM3, HIF3A, KHDRBS3, LRIG1, NOTCH3, NYAP1, PLS3, PPARGC1B, SELENON, SLC7A6

Column: 41537_2024_439_MOESM2_ESM.xlsx-Supplementary_Data_File_S8-Unnamed_2630
Genes (17): ARL4C, B3GAT1, BCL2, CAMSAP2, FAM110D, FAM43B, FNDC9, GINS2, LDHD, MROH2B, PCGF2, PRDM16, RASL11B, RHEBL1, RNF103-CHMP3, SPDYA, TMEM230

Column: 41537_2024_439_MOESM2_ESM.xlsx-Supplementary_Data_File_S8-Unnamed_2631
Genes (19): AMOTL2, ATP2A2, ATP5IF1, BLOC1S6, CA2, CDIP1, IGSF3, MARK1, NACC1, OSER1, RIPOR1, S100A1, SVBP, TIMP3, TRAPPC11, TUSC3, UBALD2, WASHC4, ZFTA

Column: 41537_2024_439_MOESM2_ESM.xlsx-Supplementary_Data_File_S8-Unnamed_2637
Genes (16): BLOC1S6, FBLN1, GALNT17, HOPX, LAMA1, LIMCH1, LRRC20, MYL9, PAQR4, PHKG1, PRRC2A, PSAT1, RAB18, RAI14, RTCB, TMEM216

Column: 41537_2024_439_MOESM2_ESM.xlsx-Supplementary_Data_File_S8-Unnamed_2643
Genes (17): ATRAID, BGN, CBFA2T3, CCAR2, CMC2, DNASE1, DOK4, FAXC, GRK2, MAL, MEX3B, RPS4X, SELENOH, TMEM178A, TMEM263, XAF1, ZNF711

Column: 41537_2024_439_MOESM2_ESM.xlsx-Supplementary_Data_File_S8-Unnamed_2646
Genes (17): ARHGEF10L, CCDC86, CXCR4, DCX, EVA1C, FBXL7, FUT5, HTN1, KCND1, NBEA, NYAP1, RTCB, RTF2, RYR2, SELENON, SLC4A3, UQCC1

Column: 41537_2024_439_MOESM2_ESM.xlsx-Supplementary_Data_File_S8-Unnamed_2648
Genes (17): ATP5MG, BYSL, DBN1, ECM1, GRK2, H3-5, IGSF3, KIAA1614, LPL, MFAP3L, NAA38, NBEA, NDUFAF7, NYAP1, OGN, THPO, TMEM230

Column: 41537_2024_439_MOESM2_ESM.xlsx-Supplementary_Data_File_S8-Unnamed_2656
Genes (18): BCL11A, DMTN, EIF2S3B, FCER1A, HPF1, KIAA0408, LAMTOR5, LIMS1, LSM11, MDFI, MED6, PNMA8B, PTPRM, R3HDM4, RPL22, TFR2, TMEM259, UTP11

Column: 41537_2024_439_MOESM2_ESM.xlsx-Supplementary_Data_File_S8-Unnamed_2661
Genes (20): ATP5MK, ATP5PB, CACNB1, CAMSAP2, CRABP1, EFNB2, HPF1, KXD1, MAGEA4, MINDY1, MRPL45, NRDC, POMGNT2, PRXL2B, PSMA5, RIPOR1, RNF207, SULT2A1, TF, ZNG1B

Column: 41537_2024_439_MOESM2_ESM.xlsx-Supplementary_Data_File_S8-Unnamed_2665
Genes (18): APOC1, DDX18, FSIP1, GUCY1A1, HNRNPU, IGFBP5, MATCAP2, MFSD6L, MGME1, PAK5, PMS2, PSAT1, RTF2, RTRAF, RWDD2A, SFRP1, TOP3B, ZNF711

Column: 41537_2024_439_MOESM2_ESM.xlsx-Supplementary_Data_File_S8-Unnamed_2667
Genes (18): ADRA2A, ATP5MF, BUD23, CACHD1, CAMSAP2, CDRT4, DOK4, EIF1AX, GATM, KIF15, MRPL9, MTCL3, NUDT10, PRSS41, REC8, SERPINF1, TENM2, TMEM258

Column: 41537_2024_439_MOESM2_ESM.xlsx-Supplementary_Data_File_S8-Unnamed_2689
Genes (18): CEP85, DACH1, FN1, GFRAL, GRK2, HSPA2, KIFBP, LRFN2, MTCL3, PIK3R3, PLPP5, RAB11B, RASL11B, S100A6, SMIM13, TMEM258, WIPI2, ZNF90

Column: 41537_2024_439_MOESM2_ESM.xlsx-Supplementary_Data_File_S8-Unnamed_2695
Genes (17): AFDN, APOLD1, CDIP1, CSNK2A3, DLGAP2, DRAXIN, FANCI, FHOD3, GRK2, HEATR6, MAOB, OSER1, PLEKHM1, PSMD4, SELENOH, TYMS, ZFTA

Column: 41537_2024_439_MOESM2_ESM.xlsx-Supplementary_Data_File_S8-Unnamed_2705
Genes (19): ADAMTS13, ARFGEF3, ATP5MF, ATP5PB, CACFD1, CRLF3, CSNK2A3, EBF1, HDAC10, KIAA0408, KIR3DS1, KRABD3, KXD1, LPL, MACO1, PIM2, RIPOR1, SLA, TSACC

Column: 41537_2024_439_MOESM2_ESM.xlsx-Supplementary_Data_File_S8-Unnamed_2707
Genes (17): ATP5MF, ATP5MG, ATP6V1C2, COPS9, CRACD, CXCR4, EMSY, GAREM2, MAMLD1, NDUFAF8, NQO1, PDIK1L, PIANP, RGS5, SELENOH, SH3BP5, USP2

Column: 41537_2024_439_MOESM2_ESM.xlsx-Supplementary_Data_File_S8-Unnamed_2714
Genes (16): AGL, ASAP2, ATP5PB, CRACD, CYBA, DDAH1, ETNPPL, GLS, RIPOR1, ROBO1, SLC47A1, SYBU, TEDC1, TMEM256, TOX, ZBTB14

Column: 41537_2024_439_MOESM2_ESM.xlsx-Supplementary_Data_File_S8-Unnamed_2719
Genes (16): CAMSAP2, CHADL, CNIH1, DUSP26, IGF2BP2, KIAA0408, KIF15, MYL9, NCAN, PGAP4, REX1BD, RHPN1, RTRAF, SHTN1, SUPT4H1, WAPL

Column: 41537_2024_439_MOESM2_ESM.xlsx-Supplementary_Data_File_S8-Unnamed_2728
Genes (16): ATP5PB, BCLAF1, CA12, CACUL1, CAND2, H3-5, IFT140, IGFBP2, IGSF3, MTCL2, NAXE, PET100, PIK3R3, PLPP3, YARS1, ZNF90

Column: 41537_2024_439_MOESM2_ESM.xlsx-Supplementary_Data_File_S8-Unnamed_2731
Genes (17): ACAT2, ACTA2, ARG2, ARL4C, ARPC1B, CMC2, DDHD1, EMC7, GATM, HES1, KIF2A, LMNTD2, PI16, PPP2R2B, SMARCA1, SORL1, TMEM178A

Column: 41537_2024_439_MOESM2_ESM.xlsx-Supplementary_Data_File_S8-Unnamed_2732
Genes (16): ADCK5, ATRAID, CCSAP, CHGB, CXCR4, EIF2S3B, GPC1, HOPX, IL3RA, KIAA0408, MKRN2OS, MPC2, NAXE, PTPA, ZFTA, ZNF146

Column: 41537_2024_439_MOESM2_ESM.xlsx-Supplementary_Data_File_S8-Unnamed_2745
Genes (18): ASAP2, BBS10, CCSAP, CIPC, CLEC3B, CMC2, CNN2, EFS, EPB41L1, FXR1, IGSF3, LAMTOR5, MSRB3, REX1BD, TMEM259, UBTD2, VSIR, WDR45B

Column: 41537_2024_439_MOESM2_ESM.xlsx-Supplementary_Data_File_S8-Unnamed_2753
Genes (16): A2M, CDK5R1, CHST5, CNTFR, CRYGB, FABP1, GPC1, KIAA0408, MAGI2, MPC2, NDC80, PTPN3, RCOR2, REX1BD, TUG1, ZBTB12

Column: 41537_2024_439_MOESM2_ESM.xlsx-Supplementary_Data_File_S8-Unnamed_2763
Genes (16): ATP5MG, ATP5PB, ATRAID, CADM1, CHGB, DLG5, DNAJA2, EPB41L1, FGD1, GALNT17, ITPKA, KITLG, NR2C1, PTPRF, RIPOR1, SYNPO

Column: 41537_2024_439_MOESM2_ESM.xlsx-Supplementary_Data_File_S8-Unnamed_2782
Genes (17): A2M, ABRAXAS2, CDK7, FAM241B, HMCES, LAMTOR4, LGTN, LIAS, LIPG, LTA, MPC2, NRDC, NT5C3B, PDIA2, RASL10B, SMDT1, TOMM70

Column: 41537_2024_439_MOESM2_ESM.xlsx-Supplementary_Data_File_S8-Unnamed_2785
Genes (17): ATP5MG, CAMK2A, COPG1, EPB41L1, FUT5, HMCES, LPL, MEX3D, MPC2, NDUFS1, PIANP, RNF43, SELENOH, TIMP3, TMBIM6, ZNF419, ZNF423

Column: 41537_2024_439_MOESM2_ESM.xlsx-Supplementary_Data_File_S8-Unnamed_2786
Genes (17): AFDN, APAF1, ATP5MG, ATRAID, C1QTNF5, DLGAP5, EPB41L1, MACIR, MIEF2, MYDGF, NES, NR3C2, PLPP3, RTL6, SLC7A5, TCEAL9, TUG1

Column: 41537_2024_439_MOESM2_ESM.xlsx-Supplementary_Data_File_S8-Unnamed_2794
Genes (16): ARL4D, ATP5PB, ATP5PO, AURKB, BECN1, CCSAP, CHRNA4, DUSP26, GID8, MYL9, NFRKB, NT5C3B, RNFT1, TCAP, TOMM70, ZBTB12

Column: 41537_2024_439_MOESM2_ESM.xlsx-Supplementary_Data_File_S8-Unnamed_2795
Genes (16): BGN, BTNL9, C3orf62, CCDC88A, CORO1A, FAM219A, FKBP8, FMN2, GUCY1B1, MPC2, REX1BD, RTRAF, S100A16, SLC24A3, TRIM62, URI1

Column: 41537_2024_439_MOESM2_ESM.xlsx-Supplementary_Data_File_S8-Unnamed_2801
Genes (17): APH1B, ARG2, ARK2C, BCL11A, CDH2, COPS9, CSDC2, ETNPPL, GLUD2, GPC2, HNRNPU, IGF2, KIF20A, PTPA, SELENOH, SPNS1, ZBTB3

Column: 41537_2024_439_MOESM2_ESM.xlsx-Supplementary_Data_File_S8-Unnamed_2806
Genes (16): ANXA4, ATP7B, CNTFR, COL4A2, EHBP1L1, FUT5, H3-5, KIF3A, MYDGF, MYL9, PNMA8A, RAB9B, RRM2, RTL8A, S100A6, UNC5B

Column: 41537_2024_439_MOESM2_ESM.xlsx-Supplementary_Data_File_S8-Unnamed_2810
Genes (16): ANKRA2, ARHGAP33, ATP5PO, BTNL9, CENPV, CNIH1, CNTFR, EMC7, FHL1, LAMTOR5, LYPD1, MAP1LC3B2, SMPD3, TLL1, ZFTA, ZNF557

Column: 41537_2024_439_MOESM2_ESM.xlsx-Supplementary_Data_File_S8-Unnamed_2829
Genes (15): ADAMTS8, ALYREF, ARG2, CCAR2, CDC7, COL6A2, EIF2S3B, GLUD2, NEK1, PRRC2A, PSAT1, PTPA, RND3, S100A6, TMEM259

Column: 41537_2024_439_MOESM2_ESM.xlsx-Supplementary_Data_File_S8-Unnamed_2851
Genes (17): BLOC1S6, CCAR2, CDH18, CIBAR1, CNTFR, CORO1A, EFS, FNDC4, FUT5, GUCY1B1, MTCL2, NEK1, NOTCH3, RTRAF, SPC24, TACC2, TSR3

Column: 41537_2024_439_MOESM2_ESM.xlsx-Supplementary_Data_File_S8-Unnamed_2909
Genes (15): ATP5PF, CCDC74B, CDKN2D, CNTFR, CRISP3, CSRP2, EIF2B2, EPB41L1, MEX3A, MYDGF, NBEA, NEGR1, NR2F1, PALM2AKAP2, PLPP3

Column: 41537_2024_439_MOESM2_ESM.xlsx-Supplementary_Data_File_S8-Unnamed_2912
Genes (17): CENPF, CMSS1, CNIH1, COPG1, DNAJC25, ELOVL4, EPHA3, FHL1, FNDC4, HBG1, IGSF3, KXD1, MMP15, PCDHA6, PRRC2A, SEMA5A, SGF29

Column: 41537_2024_439_MOESM2_ESM.xlsx-Supplementary_Data_File_S8-Unnamed_2929
Genes (15): ADGRB2, ATP5MJ, BEST1, CORO1A, CRH, CX3CL1, CYP2U1, DFFA, FNDC4, FUT5, RTL8A, SELENOH, TMEM231, TOMM70, TUG1

Column: 41537_2024_439_MOESM2_ESM.xlsx-Supplementary_Data_File_S8-Unnamed_2982
Genes (15): AGT, ARL4D, ATP5PO, C17orf100, CRYBG2, DACH1, GDF11, MAD2L1, PNMA8A, PSENEN, PTTG1, SELENOW, STUM, TCEAL9, TMSB15A

Column: 41537_2024_439_MOESM2_ESM.xlsx-Supplementary_Data_File_S8-Unnamed_2986
Genes (16): ADGRB2, APMAP, ARL4C, ATOSA, CYP2U1, FCRL5, FNDC4, GPX1, HOPX, KIF11, MYCN, PTPRF, RND3, SESN2, SLC24A3, SOCS6

Column: 41537_2024_439_MOESM2_ESM.xlsx-Supplementary_Data_File_S8-Unnamed_2999
Genes (16): ATP5PO, CDT1, CNIH1, DHCR24, DUSP26, GPX1, HCN1, HEG1, MKI67, NAXE, RAD50, RPS4Y1, SNU13, SPINT2, TMEM35A, UQCC2

Column: 41537_2024_439_MOESM2_ESM.xlsx-Supplementary_Data_File_S8-Unnamed_3040
Genes (16): AADAT, APOC1, ARL4C, ATP5MK, ATP5PF, CACNB1, CENPV, CHGA, DHCR24, DOK5, GAGE2B, HNRNPDL, RBFOX2, TMEM143, TMEM35A, TRIM66

Column: 41537_2024_439_MOESM2_ESM.xlsx-Supplementary_Data_File_S8-Unnamed_3575
Genes (8): HBG2, HES1, NSG2, NXN, SMC4, STXBP6, TM4SF19, ZNF805

Column: 41537_2024_439_MOESM2_ESM.xlsx-Supplementary_Data_File_S8-Unnamed_3687
Genes (5): CEP57, LIFR, RACK1, SCN3B, ZNF549

Column: 41537_2024_439_MOESM2_ESM.xlsx-Supplementary_Data_File_S8-Unnamed_3689
Genes (5): GPLD1, KCTD11, PDPN, SCAPER, SFRP1

Column: 41537_2024_439_MOESM2_ESM.xlsx-Supplementary_Data_File_S8-Unnamed_3708
Genes (5): GRK3, NCAPG, SBNO2, SLC39A11, TMPRSS2

Column: 41537_2024_439_MOESM2_ESM.xlsx-Supplementary_Data_File_S8-Unnamed_3732
Genes (5): CT47A1, ITLN1, PXT1, STEAP3, THPO

Column: 41537_2024_439_MOESM2_ESM.xlsx-Supplementary_Data_File_S8-Unnamed_3762
Genes (5): CSF2RB, EMSY, HOXC10, PROX1, TONSL

Column: 41537_2024_439_MOESM2_ESM.xlsx-Supplementary_Data_File_S8-Unnamed_3791
Genes (5): ASB7, B4GALT1, LIPF, PWWP2B, TSPAN10

Column: 41537_2024_439_MOESM2_ESM.xlsx-Supplementary_Data_File_S8-Unnamed_3816
Genes (5): ARFGAP3, H3-5, MCM2, OR51A4, ZNF594

Column: 41537_2024_439_MOESM2_ESM.xlsx-Supplementary_Data_File_S8-Unnamed_3839
Genes (5): ARHGAP40, HDGF, NUPR2, PLN, ZNF786

Column: 41537_2024_439_MOESM2_ESM.xlsx-Supplementary_Data_File_S8-Unnamed_3917
Genes (5): AQP5, BTBD7, CHODL, CSF1, OPRL1

Column: 41537_2024_439_MOESM2_ESM.xlsx-Supplementary_Data_File_S8-Unnamed_3934
Genes (5): ADH5, CAPN11, NABP1, PIGA, SPAG8
